Gene lists read by software from the paper's tables and supplementary files (Rummagene). Names were converted to human gene symbols, whatever the organism studied; row order is not kept.

Genes (5): SESN1, AFG1L, SNX3, OSTM1, FOXO3
Column: 41467_2019_11378_MOESM4_ESM.xlsx-Fig_3-Unnamed_1; 41467_2019_11378_MOESM4_ESM.xlsx-S_Fig_9-Unnamed_1
Caption: 6a, 7a–g, 8a, c, f, g, 9a, b, and 10b are provided as a **Source Data file**  Source Data

Genes (9): FBXO5, DCPH1, CCDC170, RGS17, ESR1, RMND1, MTRF1L, MTHFD1L, ZBTB2
Column: 41467_2019_11378_MOESM4_ESM.xlsx-S_Fig_7-Unnamed_1; 41467_2019_11378_MOESM4_ESM.xlsx-S_Fig_8-Unnamed_1
Caption: 6a, 7a–g, 8a, c, f, g, 9a, b, and 10b are provided as a **Source Data file**  Source Data

Paper: PMC6706407
